Paper: PMC7111148
Source: Rummagene, which extracts columns of genes from supplementary tables. Genes are given as human symbols even where the study used another organism, and not in the table's order.

Column: medscimonit-26-e920854.nxml--Gene_symbol
Caption: 5 candidate genes (PFKP, SOX4, STK39, TARBP1, and TDRKH) were predictive factors for survival (**Table 2**)  Univariate Cox PHR analyses of candidate hub genes in blue module in TCGA HCC cohortPFKPSOX4STK39TARBP1TDRKH
Genes (5): STK39 TDRKH SOX4 TARBP1 PFKP
